Paper: PMC10299572
Gene lists read by software from the paper's tables and supplementary files (Rummagene). Names were converted to human gene symbols, whatever the organism studied; row order is not kept.

Column: ijms-24-10249.pdf-1-Unnamed_1
Genes (18): ZFP82, ZNF367, ZNF460, GLI1, ZNF326, ZNF143, ZNF549, GATA5, GATA4, ZMYND8, ZNF692, ZNF280A, ZFP91, ZNF37A, ZBTB18, ZNF677, ZCCHC10, ZBED6

Column: ijms-24-10249.pdf-7-Unnamed_1
Genes (12): ZFP36L1, ZBTB33, PATZ1, CPEB4, MECOM, KLF6, XAF1, ZNF304, MZF1, PRDM2, ZFP36L2, ZC3HAV1

Column: ijms-24-10249.pdf-10-JADE3
Genes (7): SALL4, PRDM14, RBCK1, SALL3, UPF1, PRDM1, ZRANB1
